Gene lists read by software from the paper's tables and supplementary files (Rummagene). Names were converted to human gene symbols, whatever the organism studied; row order is not kept.

Genes (7): TNF, IL17A, IL22, STAT4, IL12A, STAT3, IL23A
Column: v1.xml-Table_2-Gene

Paper: PMC13702452
